Paper: PMC7514064
Source: Rummagene, which extracts columns of genes from supplementary tables. Genes are given as human symbols even where the study used another organism, and not in the table's order.

Column: pone.0239083.s002.xls-S1_Lists_of_GO-retrieved_WNT_si-humans
Caption: Homo sapiens genes under WNT signaling GO accession number GO:0198738 as listed in the **S1 Table**  Lists of GO-retrieved WNT signaling genes.(XLS)  Click here for additional data file
Genes (505): ABL1, ADGRA2, AGO1, AGO2, AGO3, AGO4, AMER1, AMER2, AMER3, AMOTL1, AMOTL2, ANKRD6, AP2A1, AP2A2, AP2B1, AP2M1, AP2S1, APC, APC2, APCDD1, APOE, APP, ARHGEF19, ARL6, ARRB2, ASPM, ATP6AP2, ATP6V0C, ATP6V1C2, AXIN1, AXIN2, AXL, BAMBI, BARX1, BCL7B, BCL9, BCL9L, BICC1, BMAL1, BMP2, BRD7, BTRC, CALCOCO1, CALM1, CAMK2A, CAPRIN2, CAV1, CBFB, CBY1, CBY2, CBY3, CCAR2, CCDC88C, CCN4, CCND1, CCNE1, CCNY, CD24, CDC42, CDC73, CDH2, CDH3, CDK14, CELA1, CELSR1, CELSR2, CELSR3, CER1, CHD8, CITED1, CLTC, COL1A1, CPE, CPZ, CSNK1A1, CSNK1A1L, CSNK1D, CSNK1E, CSNK1G1, CSNK1G2, CSNK1G3, CSNK2A1, CSNK2A2, CSNK2B, CTDNEP1, CTHRC1, CTNNB1, CTNNBIP1, CTNND1, CTNND2, CTR9, CUL1, CUL3, CXXC4, CYLD, DAAM1, DAAM2, DAB2, DAB2IP, DACT1, DACT2, DACT3, DAPK3, DCDC2, DDB1, DDIT3, DDX3X, DEPDC1B, DISC1, DIXDC1, DKK1, DKK2, DKK3, DKK4, DKKL1, DLX5, DRAXIN, DRD2, DVL1, DVL2, DVL3, EDA, EGF, EGFR, EGR1, EMD, ESR1, ETV2, FAM53B, FBXW11, FBXW4, FERMT1, FERMT2, FGF10, FGF8, FGF9, FGFR2, FOLR1, FOXL1, FOXO1, FOXO3, FOXP3, FRAT1, FRAT2, FRZB, FUZ, FZD1, FZD10, FZD2, FZD3, FZD4, FZD5, FZD6, FZD7, FZD8, FZD9, G3BP1, GATA3, GID8, GLI1, GLI3, GNAO1, GNAQ, GNAT2, GNB1, GNG2, GPC3, GPC4, GPC6, GPRC5B, GRB10, GREM1, GRHL3, GRK5, GRK6, GSC, GSK3A, GSK3B, GSKIP, HBP1, HDAC1, HECW1, HHEX, HIC1, HMGXB4, HNF1B, IFT20, IFT80, IGFBP1, IGFBP2, IGFBP4, IGFBP6, ILK, INVS, ISL1, ITGA3, JADE1, JRK, JUP, KANK1, KDM6A, KLF4, KLHL12, KREMEN1, KREMEN2, LATS1, LATS2, LDB1, LEF1, LEO1, LGR4, LGR5, LGR6, LIMD1, LRP1, LRP4, LRP5, LRP6, LRRFIP2, LRRK1, LRRK2, LZTS2, MACF1, MAD2L2, MAGI2, MAP3K7, MAPK14, MARK1, MARK2, MBD2, MCC, MDFI, MDFIC, MED12, MERTK, MESD, MESP1, MET, MITF, MKS1, MLLT3, MOV10, MST1R, MYH6, MYOC, NDP, NDRG2, NFATC1, NFATC4, NFKB1, NHERF1, NKD1, NKD2, NKX2-5, NLE1, NLK, NOG, NOTCH1, NOTUM, NPHP3, NPHP4, NR4A2, NRARP, NXN, OPRM1, OTULIN, PAF1, PARD6A, PDE6A, PDE6B, PDE6G, PFDN5, PFN1, PIAS4, PIN1, PKD1, PKD2, PLCB1, PLCB2, PLCB3, PLCG2, PLPP3, PORCN, PPM1A, PPP1CA, PPP2CA, PPP2R1A, PPP3CA, PPP3CB, PPP3R1, PRDM15, PRICKLE1, PRICKLE2, PRKAA1, PRKAA2, PRKN, PROP1, PSEN1, PSMA1, PSMA2, PSMA3, PSMA4, PSMA5, PSMA6, PSMA7, PSMA8, PSMB1, PSMB10, PSMB11, PSMB2, PSMB3, PSMB4, PSMB5, PSMB6, PSMB7, PSMB8, PSMB9, PSMC1, PSMC2, PSMC3, PSMC4, PSMC5, PSMC6, PSMD1, PSMD10, PSMD11, PSMD12, PSMD13, PSMD14, PSMD2, PSMD3, PSMD4, PSMD5, PSMD6, PSMD7, PSMD8, PSMD9, PSME1, PSME2, PSME3, PSME4, PSMF1, PTEN, PTK7, PTPN23, PTPRO, PTPRU, PYGO1, PYGO2, RAB5A, RAC1, RACK1, RAPGEF1, RARG, RBMS3, RBPJ, RBX1, RECK, RHOA, RNF138, RNF146, RNF213, RNF220, RNF43, ROR1, ROR2, RPS27A, RSPO1, RSPO2, RSPO3, RSPO4, RTF1, RUNX1, RUVBL1, RUVBL2, RYK, RYR2, SALL1, SCEL, SCYL2, SDC1, SDHAF2, SEMA5A, SENP2, SFRP1, SFRP2, SFRP4, SFRP5, SHH, SHISA2, SHISA6, SIAH2, SIX3, SKI, SKIC8, SKP1, SMAD3, SMARCA4, SMURF1, SMURF2, SNAI2, SNX3, SOST, SOSTDC1, SOX10, SOX17, SOX2, SOX4, SOX7, SOX9, SPIN1, SRC, STK11, STK3, STK4, STRN, SULF1, SULF2, TAX1BP3, TBL1X, TBL1XR1, TBX18, TBXT, TCF7, TCF7L1, TCF7L2, TERT, TGFB1I1, TIAM1, TLE1, TLE2, TLE3, TLE4, TLE5, TLE6, TLR2, TMEM131L, TMEM170B, TMEM198, TMEM237, TMEM64, TMEM88, TNFAIP3, TNIK, TNKS, TNKS2, TNN, TNRC6A, TNRC6B, TNRC6C, TRABD2A, TRABD2B, TRPM4, TSC2, TSKU, TSPAN12, TYRO3, UBA52, UBB, UBC, UBE2B, UBR5, USP34, USP47, USP8, VANGL1, VANGL2, VAX2, VCP, VPS26A, VPS29, VPS35, WIF1, WLS, WNK1, WNK2, WNT1, WNT10A, WNT10B, WNT11, WNT16, WNT2, WNT2B, WNT3, WNT3A, WNT4, WNT5A, WNT5B, WNT6, WNT7A, WNT7B, WNT8A, WNT8B, WNT9A, WNT9B, WWOX, WWTR1, XIAP, YAP1, ZBED3, ZBTB33, ZEB2, ZNF703, ZNRF3, ZRANB1

Column: pone.0239083.s002.xls-S1_Lists_of_GO-retrieved_WNT_si-all_organisms_1
Caption: Homo sapiens genes under WNT signaling GO accession number GO:0198738 as listed in the **S1 Table**  Lists of GO-retrieved WNT signaling genes.(XLS)  Click here for additional data file
Genes (112): ABL1, ABL2, ADGRA3, ANKRD6, AP2A1, AP2A2, AP2B1, AP2M1, AP2S1, ARHGEF19, ARRB2, CCDC88C, CDC42, CELSR1, CELSR2, CELSR3, CLTC, CTHRC1, DAAM1, DAB2, DKK1, DVL1, DVL2, DVL3, FZD1, FZD2, FZD3, FZD4, FZD5, FZD6, FZD7, GPC3, GPC4, GPC6, GRHL3, LRP6, MAGI2, MED12, MLLT3, NKD1, NPHP3, NPHP4, PARD6A, PFN1, PLEKHA4, PRICKLE1, PRICKLE2, PSMA1, PSMA2, PSMA3, PSMA4, PSMA5, PSMA6, PSMA7, PSMA8, PSMB1, PSMB10, PSMB11, PSMB2, PSMB3, PSMB4, PSMB5, PSMB6, PSMB7, PSMB8, PSMB9, PSMC1, PSMC2, PSMC3, PSMC4, PSMC5, PSMC6, PSMD1, PSMD10, PSMD11, PSMD12, PSMD13, PSMD14, PSMD2, PSMD3, PSMD4, PSMD5, PSMD6, PSMD7, PSMD8, PSMD9, PSME1, PSME2, PSME3, PSME4, PSMF1, PTK7, RAC1, RHOA, ROR1, ROR2, RSPO3, RYK, SFRP1, SFRP2, SFRP5, SMURF1, SMURF2, TIAM1, VANGL1, VANGL2, WNT1, WNT11, WNT5A, WNT7A, WNT7B, WNT9B

Column: pone.0239083.s002.xls-S1_Lists_of_GO-retrieved_WNT_si-all_organisms_3
Caption: Homo sapiens genes under WNT signaling GO accession number GO:0198738 as listed in the **S1 Table**  Lists of GO-retrieved WNT signaling genes.(XLS)  Click here for additional data file
Genes (41): AGO1, AGO2, AGO3, AGO4, CALM1, CAMK2A, CTNNB1, DKK1, FZD2, FZD3, FZD4, FZD5, FZD6, GNAO1, GNAT2, GNB1, GNG2, LEF1, MAP3K7, MOV10, NFATC1, NLK, PDE6A, PDE6B, PDE6G, PLCB1, PLCB2, PLCB3, PPP3CA, PPP3CB, PPP3R1, ROR2, RYK, TCF7L2, TNRC6A, TNRC6B, TNRC6C, VANGL2, WNT11, WNT5A, WNT5B

Column: pone.0239083.s007.xlsx-S7_Table-Unnamed_1
Caption: and PORCN, PTPRU and PSMD3, PTPRU and FERMT2, FERMT2 and PSMD3, PPP2R1A and TNRC6B (**S6 Table**)  RDV gene combinations.A list of nominally significant disrupted gene combinations that contained RDVs in the same sample.(XLSX)  Click here for additional data file
Genes (7): CPE, FERMT2, PORCN, PPP2R1A, PSMD3, PTPRU, TNRC6B

Column: pone.0239083.s006.xls-S6_European_ancestry_mutational-Unnamed_9
Caption: European ancestry mutational burden analysis variants.Variant data for those variants used in the European ancestry mutational burden analysis which fall within nominally significant disrupted genes.(XLS)  Click here for additional data file
Genes (7): CSNK1G2, DDB1, DVL2, PLCB1, SDC1, SOSTDC1, TLE3

Column: pone.0239083.s005.xls-S5_Hispanic_mutational_burden_a-Unnamed_9
Caption: Hispanic mutational burden analysis variants.Variant data for those variants used in the Hispanic mutational burden analysis which fall within nominally significant disrupted genes.(XLS)  Click here for additional data file
Genes (10): CDH2, CPE, FERMT2, FUZ, PORCN, PPP2R1A, PRICKLE2, PSMD3, PTPRU, TNRC6B

Column: pone.0239083.s004.xls-S3_Caucasian_gene-based_mutatio-gene_HUGO_gene_symbol_taken_from_UCSC_table_browser
Caption: In the EA myelomeningocele population, 189 genes contained qualifying variants (**S3 Table**)  European Ancestry gene-based mutational burden analysis results.(XLS)  Click here for additional data file
Genes (188): AGO1, AGO3, AMER3, ANKRD6, AP2B1, APCDD1, ARHGEF19, BAMBI, BCL7B, BCL9, BMP2, BTRC, CBY1, CCND1, CCNE1, CDH3, CDK14, CER1, CLTC, COL1A1, CPE, CSNK1A1L, CSNK1G2, CSNK1G3, CSNK2A2, CSNK2B, CTDNEP1, DAAM1, DAAM2, DAB2, DAPK3, DDB1, DISC1, DKK2, DKKL1, DVL1, DVL2, DVL3, EDA, EGFR, ETV2, FGF8, FOLR1, FOXL1, FUZ, FZD1, FZD3, FZD4, FZD7, FZD9, G3BP1, GLI1, GNAT2, GRB10, GREM1, GSK3A, GSKIP, HBP1, HNF1B, IGFBP1, INVS, ISL1, JUP, KANK1, KDM6A, KLF4, KLHL12, KREMEN1, KREMEN2, LATS1, LDB1, LEF1, LGR5, LGR6, LRP1, LRP5, LRP6, LRRK2, LZTS2, MAPK14, MARK1, MBD2, MERTK, MESD, MET, MKS1, MLLT3, MOV10, MST1R, MYH6, MYOC, NDP, NFKB1, NHERF1, NKD1, NR4A2, NXN, OPRM1, PAF1, PARD6A, PIN1, PKD1, PLCB1, PLCB2, PLCB3, PORCN, PPP1CA, PPP3CA, PRDM15, PRKAA1, PRKAA2, PSEN1, PSMA2, PSMA4, PSMB10, PSMB4, PSMB6, PSMB7, PSMC3, PSMD1, PSMD10, PSMD12, PSMD13, PSMD5, PSMD6, PSMD7, PSMD9, PSME1, PSME4, PTPN23, PYGO1, PYGO2, RACK1, RAPGEF1, RARG, RBMS3, RNF213, RNF220, ROR2, RSPO4, RYR2, SALL1, SCEL, SDC1, SENP2, SFRP5, SIAH2, SMURF2, SOSTDC1, SOX10, SOX7, SRC, STK11, SULF1, TBX18, TBXT, TGFB1I1, TIAM1, TLE3, TLE6, TLR2, TMEM237, TMEM88, TNFAIP3, TNKS, TNKS2, TNN, TNRC6C, TSC2, TSPAN12, UBR5, USP34, USP8, VPS29, WIF1, WNK1, WNT10A, WNT11, WNT2, WNT2B, WNT4, WNT5B, WNT7A, WNT8A, WWOX, XIAP, ZNRF3, ZRANB1

Column: pone.0239083.s003.xls-S2_Hispanic_gene-based_mutation-gene_HUGO_gene_symbol_taken_from_UCSC_table_browser
Caption: < 1%, CADD phred ≥ 20, coverage ≥ 90% in the MA myelomeningocele population (**S2 Table**)  Hispanic gene-based mutational burden analysis results.(XLS)  Click here for additional data file
Genes (172): ADGRA2, AGO1, AGO2, AGO4, AMER3, AMOTL1, AP2A2, AP2S1, APC2, ARL6, ARRB2, ATP6V1C2, AXL, BCL9, BCL9L, BTRC, CALCOCO1, CBFB, CCAR2, CCDC88C, CDH2, CELA1, CLTC, COL1A1, CPE, CSNK1A1L, CSNK1D, CSNK1E, CTHRC1, CTNND1, CTNND2, CTR9, CYLD, DACT1, DAPK3, DDIT3, DIXDC1, DKK1, DKK2, DKK4, EGF, EGFR, ESR1, FERMT2, FGF10, FGFR2, FUZ, FZD4, FZD5, GATA3, GNAO1, GRB10, GREM1, GRK6, GSK3A, HBP1, HDAC1, HHEX, HNF1B, IGFBP1, IGFBP4, ILK, ITGA3, JRK, KDM6A, KREMEN1, LATS1, LATS2, LDB1, LGR4, LRP5, LRP6, LRRK2, MAPK14, MBD2, MDFI, MERTK, MITF, MKS1, MYH6, NHERF1, NPHP3, OPRM1, PARD6A, PDE6G, PIAS4, PLCB3, PORCN, PPP2R1A, PPP3CB, PRICKLE2, PRKAA2, PROP1, PSMA1, PSMA4, PSMA7, PSMB10, PSMB11, PSMB2, PSMB3, PSMB4, PSMB5, PSMB7, PSMC2, PSMC4, PSMD1, PSMD2, PSMD3, PSMD6, PSMD9, PSME2, PSME3, PSME4, PSMF1, PTPRO, PTPRU, PYGO1, RAPGEF1, RARG, RBPJ, RNF146, RNF213, RNF220, RNF43, ROR1, RSPO3, RSPO4, SCYL2, SENP2, SMAD3, SMURF1, SMURF2, SNAI2, SNX3, SOX7, STK4, SULF1, SULF2, TBL1X, TBXT, TGFB1I1, TIAM1, TLE1, TLE4, TLE6, TLR2, TMEM131L, TMEM198, TMEM88, TNKS2, TNRC6A, TNRC6B, TNRC6C, TSKU, TSPAN12, USP47, VANGL1, VPS26A, WIF1, WLS, WNK1, WNK2, WNT11, WNT16, WNT2, WNT4, WNT5A, WNT5B, WNT8A, WWOX, ZEB2, ZNRF3
